Paper: PMC12325044
Gene lists read by software from the paper's tables and supplementary files (Rummagene). Names were converted to human gene symbols, whatever the organism studied; row order is not kept.

Column: fimmu-16-1571074.nxml-Table_1-PD_Monocytes
Genes (16): ARG1 CCR2 CD163 CXCR3 CXCR4 GPX1 GPX4 IL10 IL6 MRC1 NRF1 PPARA PPARG SIGLEC1 SIRT3 TNF

Column: Table1.xlsx-Supp_Table_2-Monocyte_RNA
Genes (9): CCR2 CD163 GPX4 IL6 NRF1 PPARGC1A SIRT1 SIRT3 TNF

Column: Table1.xlsx-Supp_Table_3-Male
Genes (15): CCR2 CD163 CXCR3 CXCR4 GPX1 GPX4 IL10 IL6 NRF1 PPARA PPARG PPARGC1A SIRT1 SIRT3 TNF

Column: Table1.xlsx-Supp_Table_4-Gene_Symbol
Genes (22): ACTB ARG1 CCR2 CD163 CXCL8 CXCR3 CXCR4 GPX1 GPX4 IL10 IL1B IL6 MRC1 NFE2L2 NRF1 PPARA PPARG PPARGC1A SIGLEC1 SIRT1 SIRT3 TNF
